Paper: PMC11171727
Gene lists read by software from the paper's tables and supplementary files (Rummagene). Names were converted to human gene symbols, whatever the organism studied; row order is not kept.

Column: fvets-11-1409084.nxml-Table_2-Gene
Genes (5): CCSER1 CLYBL KCNK9 KCNRG RPS6KC1

Column: fvets-11-1409084.nxml-Table_6-p-value
Genes (18): ADGRG6 ATP8B4 CAPNS1 CCSER1 CELF2 CLYBL CPE EXOC4 FBXO11 GPC6 GUCY1A1 IMMP2L LRP1B MYO5A PRLR RSF1 STAT3 ZFHX3
